Paper: PMC10550936
Source: Rummagene, which extracts columns of genes from supplementary tables. Genes are given as human symbols even where the study used another organism, and not in the table's order.

Column: 43856_2023_368_MOESM4_ESM.xlsx-Main_outcome_measures-Affected_gene; 43856_2023_368_MOESM3_ESM.xlsx-Quality_assessment_of_studies_3-Gene
Caption: 1. Study quality was assessed as being fair in 15 cases and poor in **2**  Supplementary Data 2
Genes (8): AGPAT2 BSCL2 CAVIN1 INSR LMNA PIK3R1 PLIN1 PPARG

Column: 43856_2023_368_MOESM4_ESM.xlsx-Figure_2-Affected_gene
Caption: 1. Study quality was assessed as being fair in 15 cases and poor in **2**  Supplementary Data 2
Genes (5): AGPAT2 BSCL2 CAVIN1 LMNA PPARG
